Paper: PMC5341753
Gene lists read by software from the paper's tables and supplementary files (Rummagene). Names were converted to human gene symbols, whatever the organism studied; row order is not kept.

Column: oncotarget-08-1495-s003.xlsx-Sheet1-Unnamed_4
Caption: that segregated in ≥ 6 families were chosen, irrespective of the average carrier frequency (**Supplemental Table S2**)
Genes (100): ACOXL AHNAK2 APC2 ARL6IP6 ASPG ATXN2L C22orf42 C2CD3 CACNA1I CALHM2 CCDC152 CD46 CELSR2 CR1 CRYZL1 D2HGDH DBF4B DEUP1 DNAH1 DNAH10 EBNA1BP2 EGFLAM EPHA8 ESD ESPNL FAM111A FLNC FMN1 GJD3 GRIN3A GTF2H1 HELZ2 HEPHL1 HGFAC IFNL3 IMPA1 IRAK3 KRTAP4-6 KRTAP5-9 L3HYPDH LRPAP1 LRRC25 MED25 MFNG MIA2 MLH3 MPP2 MRPL57 MRTFB MSI2 MTUS1 MUC15 MYO10 NCOR1 NLRC4 OAS3 OR52A1 OSMR OTOF PCCA PDGFRA PGM1 PIF1 PLGRKT PLXNA2 PRUNE1 PSPH PVRIG RINT1 RNASEL RRP7A SERPINB3 SERTAD4 SIRT2 SNRK SNX8 SPEF2 STAT2 STK36 SULT1C2 TENM2 TG TGFBR3 TGM1 TMEM144 TMEM177 TNFRSF13C TNS4 TRIM29 TRIML1 TSEN54 TTN TXNDC11 UBIAD1 UNC79 USP49 ZKSCAN1 ZNF605 ZNF648 ZSWIM5

Column: oncotarget-08-1495-s003.xlsx-Sheet1-Unnamed_11
Caption: that segregated in ≥ 6 families were chosen, irrespective of the average carrier frequency (**Supplemental Table S2**)
Genes (99): ACOXL AHNAK2 APC2 ARL6IP6 ASPG ATXN2L C22orf42 C2CD3 CACNA1I CALHM2 CCDC152 CD46 CELSR2 CR1 CRYZL1 D2HGDH DBF4B DEUP1 DNAH1 DNAH10 EBNA1BP2 EGFLAM EPHA8 ESD ESPNL FAM111A FLNC FMN1 GJD3 GRIN3A GTF2H1 HELZ2 HEPHL1 HGFAC IFNL3 IMPA1 IRAK3 KRTAP4-6 KRTAP5-9 L3HYPDH LRPAP1 LRRC25 MED25 MFNG MLH3 MPP2 MRPL57 MRTFB MSI2 MTUS1 MUC15 MYO10 NCOR1 NLRC4 OAS3 OR52A1 OSMR OTOF PCCA PDGFRA PGM1 PIF1 PLGRKT PLXNA2 PRUNE1 PSPH PVRIG RINT1 RNASEL RRP7A SERPINB3 SERTAD4 SIRT2 SNRK SNX8 SPEF2 STAT2 STK36 SULT1C2 TENM2 TG TGFBR3 TGM1 TMEM144 TMEM177 TNFRSF13C TNS4 TRIM29 TRIML1 TSEN54 TTN TXNDC11 UBIAD1 UNC79 USP49 ZKSCAN1 ZNF605 ZNF648 ZSWIM5

Column: oncotarget-08-1495-s006.xlsx-Sheet1-Unnamed_2; oncotarget-08-1495-s005.xlsx-Sheet1-Unnamed_2; oncotarget-08-1495.nxml--Unnamed_1
Caption: **Supplemental Table S5**
Genes (9): BRD2 CHAD D2HGDH EPHA8 HOXB13 OR5H14 PPP6R2 SWSAP1 TANGO2

Column: oncotarget-08-1495-s004.xlsx-Sheet1-Unnamed_2
Caption: 0.05, including eight in genes not previously implicated in disease susceptibility (Table 2 and **Supplemental Tables S3**)
Genes (329): ABCA13 ABCB6 ABCB8 ABL2 ADGRL2 ADNP2 AEBP1 AFAP1L2 AHI1 AHNAK2 AKAP11 AKAP9 ALDH1B1 ALPK1 ANKLE1 ANKS4B APC2 APCDD1 ARAP2 ARHGAP21 ARL6IP6 ASB3 ASNS ATM ATXN2L BACC1 BAIAP3 BBS7 BIN1 BIRC6 BIRC7 BMPER BPTF BRCA1 BRD2 BRIP1 BTN2A2 C2CD3 CACNA1H CALHM2 CANT1 CAPN10 CCDC116 CCDC152 CCDC191 CCDC62 CCDC7 CD46 CD5L CDH5 CDHR3 CELSR2 CFAP46 CHAD CHSY1 CKAP4 CLASP2 CLMB CLPB COL4A3 CPA4 CR1 CRYZL1 CSF1R CSMD3 CTSB CX3CL1 D2HGDH DBF4B DCDC1 DCSTAMP DDX31 DEUP1 DHX29 DMBT1 DMRTA1 DNAH1 DNAH10 DNAH7 DYNLT4 DYRK2 E2F2 EBNA1BP2 EEFSEC EGFLAM ENOSF1 EPB41L3 EPHA8 EPHX2 EPO EPPK1 ESD ESPNL EXOC3L1 EYS FAAP100 FAM111A FAM221A FAN1 FAT3 FGF22 FLG FLNC FMN1 FOXK2 GATA5 GBGT1 GBP4 GGN GPR179 GRIN3A GTF2H1 HAGH HAVCR2 HCN4 HECW1 HELZ2 HEPHL1 HGFAC HIGD1C HOXB13 IFNA5 IGFN1 IL36RN IMPA1 INPP4B INSRR IQGAP2 IRAK3 ITGB2 ITM2C ITPKB ITSN2 KALRN KARS1 KCNH6 KCNIP3 KCNK18 KIF13A KLK15 KRTAP4-6 KRTAP5-9 LRP1 LRPAP1 LRRC25 LRRC36 LRRC63 LRRFIP1 LY6G6C MAP3K9 MED25 MERTK MFNG MIA2 MIGA2 MIS18A MKI67 MLH3 MMADHC MN1 MPP2 MRPL57 MRTFB MSI2 MSS51 MTNAP1 MTUS1 MUC15 MUC16 MYBBP1A MYCBP2 MYH14 MYO10 MYOF NAT1 NCOR1 NEB NECTIN2 NEIL3 NFATC4 NLRC4 NLRP14 NLRP8 NOL11 NOTCH1 NUDT8 NUMA1 NUP88 OAS3 OBSCN OCLN OR4C16 OR52A1 OR52N4 OR5B3 OR5H14 OR8D4 OSMR P2RX5 PCCA PCNX3 PDE6A PDGFRA PER1 PFAS PHF20L1 PIEZO1 PKN3 PLAU PLAUR PLEKHG2 PLGRKT PLXNA2 PNMA8B PNPLA7 POMC PPP6R2 PRUNE1 PTPN23 PTPRCAP PTPRS PVRIG PXDNL QRICH2 QSOX2 RADIL RASSF7 RFX6 RINT1 RNASEL RNF111 RNF133 RPL31 RRP7A RSPH1 SAMD4A SDE2 SEC14L1 SELENOH SEMA3D SERINC2 SERINC3 SERPINA11 SERPINB3 SERPINB4 SERTAD4 SGK2 SH2B3 SH3BP2 SH3RF3 SH3TC1 SIRT2 SIX6 SLC25A45 SLC5A10 SNRK SNX8 SPATA18 SPATA25 SPATA31H1 SPEF2 SPHK2 SPTBN5 STAC2 STAT2 STK36 SULT1C2 SUPT20H SUSD3 SWSAP1 SYNC TAF1L TAF8 TANGO2 TBC1D32 TBC1D9B TBX2 TENM2 TF TG TGFBR3 TGM1 TLE4 TLN2 TMBIM1 TMEM125 TMEM144 TMEM177 TNC TNS4 TOR3A TPD52L3 TRAF3 TRIM29 TRIM50 TRIML1 TRIOBP TSEN54 TTC14 TTN TXNDC11 UBIAD1 UNC5CL UNC79 USP49 UST VSIG10L WDPCP WDR36 WFS1 WIPF2 WNT10A XYLB ZCCHC4 ZDBF2 ZFHX4 ZKSCAN1 ZNF236 ZNF280A ZNF343 ZNF469 ZNF543 ZNF596 ZNF598 ZNF648 ZNF750 ZNF831 ZNF85 ZSWIM5

Column: oncotarget-08-1495-s009.xlsx-Sheet1-Unnamed_4
Caption: (http://cancer.sanger.ac.uk/cosmic/curation), regardless of how many families segregate the same variant, there are 37 variants (**Supplemental Table S8**)
Genes (31): APC ASPSCR1 ATM BRCA2 CDH1 CHEK2 CLTCL1 DDX3X ECT2L FANCA FGFR4 FLCN GMPS KNL1 KRAS MYH11 NBN NFKBIE NT5C2 PCM1 PCSK7 PDCD1LG2 PIK3R1 PMS2 PRDM1 RNF213 RPL10 SDHC SEPTIN9 WRN XPC
